Paper: PMC12602254
Source: Rummagene, which extracts columns of genes from supplementary tables. Genes are given as human symbols even where the study used another organism, and not in the table's order.

Column: PHY2-13-e70627-s003.docx-0-gene
Genes (8): TNF, VPS4A, ACTB, IL18, VPS36, TSG101, CXCL1, HGS
